Paper: PMC11998397
Source: Rummagene, which extracts columns of genes from supplementary tables. Genes are given as human symbols even where the study used another organism, and not in the table's order.

Column: 12967_2025_6185_MOESM1_ESM.xls-supplementary_table1_PAN_domain-Symbols
Genes (63): ADM, AKAP12, ANGPTL4, ARL4C, BNIP3, CA12, CAV1, CCN1, CD44, CDKN1A, CHI3L1, CHI3L2, COXFA4L2, DDIT3, DDIT4, DNAJB1, DUSP1, EGR1, EIF4EBP1, EMP1, ENO1, ENO2, EPAS1, FAM162A, FOS, GADD45B, GAPDH, GBE1, GLUL, GPNMB, HILPDA, HMOX1, HSPA1A, HSPA1B, HSPA5, HSPA6, IGFBP2, IGFBP3, IGFBP5, IL1B, ITGA5, JUN, LDHA, LGALS3, MT1G, MT1X, MT2A, NAMPT, NDRG1, NUPR1, PGK1, RGS2, S100A10, SEC61G, SERPINE1, SLC2A1, SLC2A3, SOD2, TAGLN, TMEM158, UPP1, VEGFA, WSB1

Column: 12967_2025_6185_MOESM2_ESM.xls-supplementary_table2_MVP_domain-Symbols
Genes (53): A2M, ACTA2, BGN, CAV1, CCL4, CCN1, CCN2, COL18A1, COL1A1, COL1A2, COL3A1, COL4A1, COL4A2, COL5A2, COXFA4L2, DCN, DUSP1, ECE1, EGFL7, EPAS1, FN1, FSTL1, GSN, HSPG2, IFITM2, IFITM3, IGFBP3, IGFBP4, IGFBP7, ITGA5, ITGB1, ITM2A, LAMA4, LAMB1, LGALS1, MGP, MMP9, MYH9, MYL6, MYL9, OLFML2B, PDGFRB, RGS3, RGS5, RNASE1, SERPINE1, SERPINH1, SPARC, TAGLN, THY1, TIMP1, TPM2, VWF

Column: 12967_2025_6185_MOESM3_ESM.xls-suppplementary_table3_different-GeneSymbol
Genes (1464): A1BG, A2M, AARS1, ABAT, ABCA1, ABCC3, ABR, ABRACL, ACAN, ACE, ACOT13, ACTA2, ACTB, ACTG1, ACTG2, ACTN1, ACVRL1, ADAM12, ADAMTS1, ADAMTS4, ADAMTSL2, ADCY8, ADCYAP1R1, ADGRA2, ADGRF5, ADGRG1, ADGRL2, ADGRL4, ADISSP, ADM, AEBP1, AGFG2, AGRN, AGT, AHCYL1, AHNAK, AHNAK2, AK3, AK4, AKAP1, AKAP12, AKT1, ALDH1L1, ALDH4A1, ALDH6A1, ALDOA, ALDOC, ALG9, ALKBH5, ALOX5AP, AMFR, ANAPC11, ANGPT2, ANGPTL4, ANKRD10, ANKRD28, ANO6, ANXA1, ANXA2, ANXA6, AP2M1, AP2S1, AP4M1, APBA2, APC2, APOE, APOL2, APOLD1, APP, APRT, AQP1, AQP4, ARAP3, ARF4, ARGLU1, ARHGAP1, ARHGAP5, ARHGDIA, ARHGDIB, ARHGEF10L, ARL16, ARL2, ARL4C, ARL6IP5, ARL8B, ARLN, ARPC1B, ARPC2, ARPC3, ARPC5L, ARPP19, ARRDC3, ARRDC4, ASL, ASNS, ASPH, ATL3, ATN1, ATOX1, ATP13A3, ATP1A2, ATP1B1, ATP1B2, ATP1B3, ATP2B4, ATP5F1A, ATP5F1B, ATP5F1C, ATP5F1D, ATP5F1E, ATP5MC1, ATP5MC2, ATP5MF, ATP5MG, ATP5MK, ATP5PB, ATP5PD, ATP5PF, ATP5PO, ATP6V0B, ATP6V0E2, ATP6V1C1, ATP6V1F, ATRAID, AURKAIP1, AZGP1, AZIN1, B2M, B4GAT1, BAALC, BABAM1, BAIAP2, BAIAP3, BBLN, BBS2, BCAN, BCL6, BEX2, BEX3, BGN, BHLHE40, BHLHE41, BID, BIRC5, BLVRB, BMP1, BNIP3, BNIP3L, BOLA3, BRAT1, BRI3, BRK1, BST2, BTF3, BUD31, BZW1, C12orf57, C19orf53, C1QBP, C1QC, C1R, C1RL, C1S, C1orf122, C2orf72, C3, C6orf62, CA2, CA9, CAB39, CABIN1, CADM3, CALCRL, CALD1, CALR, CAMK2D, CAMK2N1, CANX, CAP1, CAPG, CAPN2, CAPNS1, CAPZA2, CARD16, CARHSP1, CASP3, CAV1, CAVIN1, CAVIN3, CCDC107, CCDC124, CCDC136, CCDC167, CCDC3, CCL2, CCL3, CCL4, CCN1, CCN2, CCNB1, CCNB2, CCND2, CCNI, CCT5, CCZ1, CD163, CD248, CD276, CD320, CD34, CD36, CD40, CD44, CD59, CD68, CD9, CD93, CD99, CDA, CDH11, CDH2, CDH5, CDH6, CDK2AP1, CDK6, CDO1, CEBPB, CEBPD, CELSR2, CENPM, CENPX, CFH, CFI, CFL1, CHCHD2, CHI3L1, CHI3L2, CHMP2A, CHPF, CIB1, CIMAP3, CKAP4, CKLF, CKS2, CLDN12, CLDN5, CLDND1, CLEC14A, CLIC1, CLIC4, CLIP2, CLIP3, CLK1, CLPP, CLPTM1L, CLSTN1, CLTC, CLU, CNBP, CNN3, CNPY2, CNPY4, CNR1, COA3, COA4, COL12A1, COL18A1, COL1A1, COL1A2, COL20A1, COL3A1, COL4A1, COL4A2, COL5A1, COL5A2, COL5A3, COL6A1, COL6A2, COL6A3, COLEC12, COMMD4, COPG1, COPRS, COPS6, COX20, COX5B, COX6B1, COX7A1, COX7A2, COX7B, COXFA4L2, CP, CPE, CPNE3, CPSF4, CPXM1, CRB2, CRCP, CRIP1, CRIP2, CRYAB, CRYL1, CSKMT, CSNK2B, CSPG4, CSRP1, CSRP2, CST3, CSTB, CTBP1, CTDSP2, CTHRC1, CTNND2, CTSB, CTSC, CTSD, CTSL, CUTA, CXCR4, CXXC5, CYBRD1, CYSTM1, DAAM1, DAG1, DARS1, DAZAP2, DBI, DBN1, DCLK1, DCN, DCTN2, DCTPP1, DDAH1, DDIT3, DDIT4, DDOST, DDR1, DDT, DDX17, DDX24, DDX3X, DDX5, DENND5A, DGCR6L, DHRS3, DIPK2B, DLL4, DMTF1, DNAJB1, DNAJB11, DNAJB2, DNAJB9, DNAJC15, DNALI1, DNER, DNMT1, DOCK6, DOCK7, DPP6, DPP7, DPY19L1, DPYD, DPYSL2, DPYSL3, DRAP1, DST, DTNA, DTX3, DTYMK, DUSP1, DUSP5, DUSP6, DYNLL1, ECE1, ECM1, ECSCR, EDN1, EDNRA, EDNRB, EEF1AKMT3, EEF1B2, EEF1D, EEF1G, EEF2, EEIG1, EEPD1, EFEMP1, EGFL7, EGFR, EGLN1, EGLN2, EGR1, EIF1, EIF1AY, EIF1B, EIF2AK1, EIF3G, EIF3K, EIF4A1, EIF4A2, EIF4B, EIF4G2, EIF4H, EIF6, ELL2, ELOB, ELOVL1, EMC10, EMCN, EMP3, ENG, ENO1, ENO2, ENPEP, ENTPD1, ENTREP1, EPAS1, EPDR1, EPS15, EPS8, ERBB2, ERBIN, ERGIC3, ERO1A, ESAM, ESM1, ETNK2, ETS1, ETS2, EXOC4, EZR, F2R, F3, FABP5, FABP7, FADS2, FAM107A, FAM162A, FAM20A, FAM20C, FAM32A, FAM3C, FASTK, FBLIM1, FBLN1, FBLN5, FBN1, FBXO32, FCER1G, FCGBP, FDPS, FEM1C, FEZ1, FGF11, FGFR1, FGFR3, FHL3, FIBIN, FIBP, FILIP1L, FKBP1A, FKBP3, FKBP8, FLII, FLNA, FLNC, FLOT1, FLT1, FLT4, FMC1, FMNL2, FN1, FNDC3A, FNDC4, FOS, FOXK1, FOXS1, FRMD3, FRZB, FSTL1, FTH1, FTL, FUBP1, FURIN, FUS, FXR1, FXYD5, GABARAP, GADD45A, GADD45B, GADD45GIP1, GAL3ST4, GALNT15, GAP43, GAPDH, GATAD1, GATM, GBE1, GBP2, GDI1, GEM, GET3, GFAP, GFPT2, GGT1, GIMAP6, GINS2, GJA1, GJA4, GJC1, GLIPR1, GLIPR2, GLIS3, GLRX5, GLUL, GMFG, GNA12, GNAI2, GNAS, GNG11, GNG12, GOLGA8A, GOLGA8B, GOLIM4, GOLM1, GOLM2, GOLPH3, GPC1, GPI, GPM6A, GPM6B, GPNMB, GPR37L1, GPRC5B, GPX7, GRAP, GRINA, GRN, GSDME, GSK3A, GSN, GSTT2B, GTF2A2, GTF2I, GTF3C6, GUCD1, GUCY1B1, GUSB, GYPC, H1-0, H2AZ1, H3-3A, H3-3B, HAMP, HDAC2, HECW2, HEPACAM, HEYL, HIGD1B, HILPDA, HINT1, HIPK2, HK2, HLA-A, HLA-B, HLA-DPB1, HLA-DRB1, HLA-DRB5, HMGB2, HMGN1, HMGN2, HMGN3, HMOX1, HNRNPA1, HNRNPA2B1, HNRNPA3, HNRNPAB, HNRNPD, HNRNPF, HNRNPH1, HNRNPM, HNRNPR, HOPX, HSBP1, HSP90AA1, HSP90B1, HSPA13, HSPA1A, HSPA1B, HSPA5, HSPA8, HSPA9, HSPB1, HSPB8, HSPG2, HTRA1, HTRA3, HYAL2, ICAM1, ICAM2, ID1, ID2, ID3, IDS, IER2, IFI27, IFITM2, IFRD1, IGDCC4, IGF1R, IGFBP2, IGFBP3, IGFBP4, IGFBP5, IGFBP7, IL3RA, IL4R, ILF2, ILF3, INSIG2, INSR, INTS3, IP6K2, IRF2BP2, IRS2, ISG15, ISLR, ISOC2, ITGA1, ITGA3, ITGA5, ITGAE, ITGB1, ITGB4, ITGB8, ITIH5, ITM2A, ITM2B, ITM2C, ITPKB, JAG1, JAG2, JAM2, JPT1, JUNB, JUND, JUP, KCNE3, KCNF1, KDM3A, KDR, KIF1A, KIF1B, KLHDC8A, KLHL21, KMT2C, KPNA2, KPNA4, KPNB1, KRTCAP2, LAMA2, LAMA4, LAMB1, LAMB2, LAMC1, LAMC3, LAMP1, LAMP2, LAMTOR1, LAMTOR3, LAMTOR4, LAPTM4B, LBH, LDHA, LETMD1, LGALS1, LGALS3, LGMN, LIFR, LIMD2, LMAN1, LMBRD1, LMNA, LMO2, LONP1, LOXL2, LRIG1, LRP1, LRRC32, LRRC75B, LRRN2, LSM1, LSM3, LSM4, LSM7, LUC7L2, LUM, LXN, LYST, LZTS1, MAF, MAFK, MAGED1, MAGED2, MAN1C1, MANF, MAOB, MAP1B, MAP1LC3B, MAP2K2, MAP4, MAPK1, MAPK4, MAPT, MARCKSL1, MARVELD1, MASP1, MAT2A, MATN2, MBD3, MBD6, MCAM, MCM3, MCM7, MCRIP1, MDK, MDM4, MEST, METTL9, MFAP4, MFGE8, MFSD2A, MGP, MGST1, MICOS10, MICOS13, MID1IP1, MIDEAS, MIDN, MIF, MKLN1, MLC1, MLF1, MLLT11, MMP2, MMP9, MMRN2, MORF4L1, MORN2, MPRIP, MRC2, MRPL12, MRPL20, MRPL27, MRPL33, MRPL36, MRPL51, MRPL52, MRPL54, MRPS21, MRPS7, MSI1, MT-ATP6, MT-CO1, MT-CO2, MT-CO3, MT-CYB, MT-ND1, MT-ND3, MT-ND4, MT-ND5, MT1E, MT1F, MT1G, MT1M, MT1X, MT2A, MT3, MTCH1, MTPN, MXI1, MXRA7, MXRA8, MYDGF, MYH9, MYL12A, MYL12B, MYL6, MYL9, MYLK, MYO1B, NAA10, NAA38, NADK2, NAMPT, NAPA, NAV2, NBR1, NCAM1, NCAN, NDFIP1, NDRG1, NDRG2, NDUFA10, NDUFA11, NDUFA13, NDUFA5, NDUFA6, NDUFA7, NDUFAB1, NDUFB1, NDUFB11, NDUFB2, NDUFB7, NDUFB9, NDUFC2, NDUFS6, NECTIN2, NEDD8, NES, NETO2, NFASC, NFIA, NFIB, NFKBIA, NHERF2, NHP2, NID1, NID2, NIPSNAP2, NLGN2, NLRP1, NMB, NME1, NNMT, NOL3, NOP10, NOP56, NOTCH1, NOTCH3, NOTCH4, NOVA1, NOX4, NPC1, NPC2, NPPA, NQO1, NR1H2, NR2F2, NR4A1, NRCAM, NRDC, NREP, NRN1, NRP1, NRP2, NSMF, NT5DC2, NTRK2, NUCKS1, NUCLEOLIN, NUDCD3, NUDT1, NUDT4, NUMA1, NUPR1, OAF, OAZ1, OAZ2, OBSL1, ODC1, OGFRL1, OLFM2, OLFML2A, OLFML2B, OLFML3, OLIG1, OLR1, OSER1, OSTC, P3H1, P4HA1, P4HB, PALLD, PAMR1, PARVA, PBXIP1, PCBP2, PCDH1, PCDH12, PCDH18, PCDH9, PCLAF, PCNA, PCNP, PCOLCE, PCP4, PDCD5, PDE4DIP, PDE5A, PDGFB, PDGFRB, PDIA3, PDIA6, PDLIM1, PDLIM3, PDPN, PDPR, PEA15, PEAR1, PEBP1, PECAM1, PEG10, PELO, PET100, PFKFB3, PFKP, PFN2, PGAM2, PGAP6, PGF, PGK1, PHB1, PHB2, PHC2, PHF1, PHLDA1, PHLDA3, PIEZO1, PIK3C2B, PILRB, PIM1, PIN1, PIP4K2C, PIP5K1C, PJA2, PKD1, PLA2G2A, PLAAT3, PLAAT4, PLAC9, PLAT, PLCD1, PLCD3, PLD3, PLEKHG2, PLK2, PLOD1, PLOD2, PLP2, PLS3, PLSCR4, PLTP, PLVAP, PLXDC1, PLXNA2, PLXNB1, PLXND1, PMEPA1, PMP2, PMP22, PNP, PNPLA8, PNRC1, PODXL, POLD4, POLR2E, POLR2F, POLR2J, POLR2L, POLRMT, POM121, POM121C, POMP, PON2, POSTN, PPA1, PPDPF, PPFIA1, PPIA, PPIB, PPP1CA, PPP1CB, PPP1R12C, PPP1R14A, PPP1R15A, PPP1R15B, PPP2CB, PRDX1, PRDX2, PRDX5, PRELID1, PREPL, PRKAR1A, PRKCA, PRMT1, PRNP, PROS1, PRSS23, PRUNE2, PSAP, PSAT1, PSMA1, PSMA4, PSMA5, PSMA7, PSMB1, PSMB2, PSMB3, PSMB5, PSMB6, PSMC3, PSMC4, PSMC5, PSMD1, PSMD13, PSMD8, PSMD9, PSME2, PTBP1, PTGDS, PTGES3, PTP4A3, PTPRF, PTPRZ1, PTTG1, PTTG1IP, PURB, PXDN, PYGL, QKI, RAB10, RAB13, RAB31, RAB5B, RAB5C, RAB6B, RAB7A, RABGEF1, RAC1, RAD21, RALA, RALBP1, RALGDS, RAMP1, RAMP2, RAMP3, RAN, RANBP1, RARRES2, RASSF4, RASSF8, RBM3, RBM8A, RBP1, RBX1, RCC2, RCN1, RCN2, RDH10, REEP3, RETREG2, RFTN1, RFX4, RFXANK, RGCC, RGMA, RGS3, RGS5, RHBDD2, RHEB, RHOBTB3, RHOC, RIDA, RNASE1, RNASEH2C, RNASET2, RND3, RNF13, RNF167, RNF19A, RNF7, ROBO4, RPL10A, RPL12, RPL13, RPL15, RPL17, RPL18, RPL18A, RPL19, RPL21, RPL22L1, RPL23, RPL23A, RPL26, RPL27, RPL28, RPL3, RPL32, RPL35, RPL35A, RPL36, RPL36AL, RPL39, RPL4, RPL5, RPL6, RPL7, RPL8, RPL9, RPLP0, RPLP1, RPLP2, RPN2, RPRD1A, RPS10, RPS12, RPS13, RPS14, RPS15A, RPS16, RPS17, RPS2, RPS20, RPS21, RPS24, RPS25, RPS26, RPS27A, RPS27L, RPS29, RPS3, RPS3A, RPS4Y1, RPS5, RPS7, RPS8, RPS9, RPSA, RRAGC, RRAGD, RRBP1, RSRP1, RSU1, RTL8A, RTN3, RTN4, RTRAF, S100A10, S100A11, S100A13, S100A16, S100A6, S100A8, S1PR3, SAE1, SARAF, SAT2, SBDS, SCD, SCG2, SCG5, SCRG1, SCRN1, SDC3, SDC4, SDCBP, SEC11A, SEC11C, SEC14L2, SEC22C, SEC61B, SEC61G, SEC62, SELENOH, SELENOK, SELENOM, SELENOP, SELENOW, SEM1, SEMA3B, SEMA3F, SERF2, SERINC1, SERPINE2, SERPING1, SERPINH1, SF3B3, SF3B5, SF3B6, SGK1, SH2D3C, SH3BGR, SH3BGRL3, SH3BP2, SHC1, SIKE1, SIPA1, SIPA1L1, SIRPA, SIVA1, SKA2, SKAP2, SKP1, SLC11A1, SLC15A4, SLC16A1, SLC1A2, SLC1A3, SLC22A17, SLC25A3, SLC25A4, SLC25A5, SLC25A6, SLC2A1, SLC2A3, SLC2A5, SLC35B1, SLC38A5, SLC39A14, SLC3A2, SLC44A1, SLC48A1, SLC6A8, SLIRP, SLPI, SMARCA4, SMARCD3, SMC4, SMIM26, SMIM29, SMIM3, SMIM7, SMOX, SMPD4, SMS, SMTN, SNF8, SNN, SNRPB, SNRPD1, SNRPD3, SNRPE, SNRPF, SNRPG, SNTA1, SNX10, SOD2, SORL1, SOX18, SOX8, SOX9, SPARC, SPARCL1, SPART, SPATS2L, SPEG, SPINK8, SPIRE1, SPOCD1, SPOCK2, SPON2, SPP1, SPRY1, SPRY2, SPRY4, SPTBN1, SPTSSA, SQSTM1, SREBF1, SRGN, SRI, SRM, SRSF2, SRSF3, SRSF7, SSPN, SSR2, SSR4, SSRP1, ST13, STARD7, STAT3, STEAP3, STIP1, STMN1, STMP1, STX16, SUB1, SUMF2, SUN1, SUN2, SUPT4H1, SURF4, SYNM, SYPL1, SYTL2, SYVN1, TAF1D, TAF6, TAF7, TAGLN, TAPBP, TAX1BP1, TAX1BP3, TBX2, TCEAL2, TCF12, TCN2, TECR, TGFB1I1, TGFB2, TGFB3, TGFBI, TGM2, THBD, THBS2, THRA, THY1, TIMM10, TIMM13, TIMM8B, TIMP1, TIMP3, TK1, TK2, TKT, TLE5, TM4SF1, TM4SF18, TMBIM1, TMBIM6, TMED10, TMED4, TMEM106B, TMEM109, TMEM120A, TMEM141, TMEM158, TMEM176A, TMEM176B, TMEM204, TMEM248, TMEM255B, TMEM42, TMEM43, TMEM60, TMEM9, TMSB10, TMSB15A, TMSB4X, TMT1A, TNC, TNFRSF21, TNPO2, TNRC6A, TOM1L2, TOMM20, TOMM7, TOP2A, TP53I11, TP53I3, TPD52, TPM1, TPP1, TPPP3, TPST1, TRA2B, TRAF4, TRAPPC1, TRAPPC14, TREM1, TRIM2, TRIM28, TRIM4, TRIM56, TRIM9, TRIOBP, TRIP6, TRIR, TRMT112, TSC22D4, TSPAN12, TSPAN3, TSPAN31, TTC32, TTYH1, TTYH3, TUBA1A, TUBA1B, TUBA1C, TUBB, TUBB3, TUBB4B, TUBB6, TUSC3, TWSG1, TXN2, TXNDC17, TXNDC5, TYMS, TYW1, TZMP1, UACA, UBA52, UBALD2, UBAP2L, UBB, UBC, UBE2C, UBE2E1, UBE2H, UBE2I, UBE2L3, UBE2S, UBE2T, UBL3, UBXN4, UFM1, UGCG, UPF3A, UPP1, UQCR10, UQCR11, UQCRH, VAMP3, VAMP5, VASP, VCAM1, VCP, VEGFA, VEGFB, VGLL4, VIM, VMP1, VOPP1, VPS29, VWA1, VWF, WASF2, WASL, WBP2, WDR83OS, WLS, WSB1, XPOT, XRCC5, YBX1, YBX3, YKT6, YWHAB, YWHAE, YWHAG, ZDHHC4, ZFAND2A, ZFP36, ZFP36L1, ZFP36L2, ZKSCAN1, ZNF3, ZNF395, ZNF783, ZSCAN21

Column: 12967_2025_6185_MOESM5_ESM.xlsx-Sheet1-Gene
Genes (10): APBA2, AQP1, CHI3L1, COL1A2, COL3A1, COL4A1, FABP5, GUCD1, PTGDS, SNRPD3
